Gene lists read by software from the paper's tables and supplementary files (Rummagene). Names were converted to human gene symbols, whatever the organism studied; row order is not kept.

Genes (2299): TMEM170B, ANKDD1A, TRPM7, MUC20, EFCAB12, TREX1, PLEKHA8, ACOT9, CALCRL, TMEM14B, ARL11, NOXRED1, UBE2V2, ZNF100, DNPH1, INAFM1, GK3, S100PBP, POLQ, NEU4, S100A9, METTL21A, SLITRK4, FCRL2, PDGFB, NXPH4, ZNF155, RTKN2, MIGA1, SLC38A9, MRPS14, CLYBL, ANO5, MIPEP, LENG8, ERP27, ZNF219, TAF13, TMEM176B, KRABD5, TESMIN, PKD2, TFCP2, HDX, CRIP2, PTCD2, TCEA3, VWA5A, PC, CDHR1, CMKLR1, PRDM1, MTREX, PAK4, RUFY2, PGAP1, LMLN, PEX11A, CCDC15, SEMA6B, IL31RA, MCM8, RPP25, WDR19, CALD1, ARMC6, LRRC37B, SDR42E1, NUB1, UBE2Q2, GANC, TTC16, IGIP, NCF1, GNA15, ANXA6, BEX2, DDI2, TMEM68, TAGLN, BMP8A, DNA2, ZNF558, ICAM2, GLIS3, HBB, MMP9, ESYT1, FHL1, TUBB6, AOAH, ETV3L, EXOSC4, ATF5, SMIM11, C16orf54, DUSP5, RBCK1, SLC1A1, CD109, STRBP, TTC12, CTLA4, TRIM8, H1-5, NFE2L3, EPHA2, SLC31A2, TUBG1, EPOP, TRAF3IP3, KBTBD3, S100B, SIK2, METTL1, HYAL3, DPY19L1, KLRC1, SLC66A3, CACNA1A, MAFB, RBIS, EBF4, SYCP2, SECTM1, DMPK, RBPJ, LPAR1, B4GALT5, TSGA10, GFPT2, PPP1R13L, PAF1, NT5C3B, IPCEF1, ZNF789, TMEM54, GMPR, ZNF652, GALE, HOPX, CIMAP1B, PIBF1, TNC, FIRRM, GALK2, DTX2, SLC16A6, LTBP1, ZNF211, BAZ2B, RNF130, TXLNB, SERPINE2, KIFC3, LRP10, WDR76, TRPV3, ZNF425, CAVIN2, RLIG1, TMEM63B, IKZF4, DYNC2LI1, ITGB3BP, DBP, DCK, MEP1A, SH3RF3, TPM1, ACOT7, CARD19, CDKN2C, MEX3B, FOXO3, CD9, POT1, CCDC85B, KLRB1, MIEN1, GCC2, LAMP5, CXCL9, ADAMTS17, PPM1N, AASS, PCTP, IRF1, MED31, MTNAP1, EIF4E, BMI1, HLA-DQA1, PCDH9, ENOPH1, ZNF782, CCDC125, UGGT2, CDK20, GCH1, MICU3, ZFP36, SLC46A1, TACO1, ZNF367, NAV1, DRAP1, GPR21, ZNF784, DRC4, CIPC, LILRA4, GSTT1, NME7, TCF7L2, MRPL34, TNFSF10, HDGFL3, GBP1, CNR1, IRS1, DNASE2, RNF170, SCIMP, ADGRE1, ZFP36L1, PLBD1, MOV10, MYCL, PSMB3, BLVRA, LRRK2, WDR4, PRG4, KCTD6, BEND2, FN3KRP, TMEM154, CLEC6A, MAN1C1, RNF121, SUSD4, SLC22A15, RBM11, ZNF280D, TBL1XR1, EML2, DNAJB4, EEF1AKMT2, SNCA, GIPC1, FBXO6, AGO4, ADAT2, SLX9, RPS19, IL15RA, DMAC2L, ZNF578, KIAA1671, PDCL3, ZBTB47, MVP, CELF6, GCFC2, RAVER1, ZNF320, LYZ, UBB, FHIT, FHIP2B, THBD, NLRC4, EFHC1, CD160, SLC12A7, EPOR, CYP2J2, PCBD2, GPRASP2, UQCRB, ZNF683, MTCL1, SYNGR2, AP4E1, SNAPC3, TMEM106A, TREML1, DDX3X, TOGARAM2, COX8A, PGM2L1, PRICKLE1, GOLM1, F3, NR5A2, LIN37, XIRP1, SSTR2, ARHGEF28, DYNLRB1, ZNF253, ZNF200, TNFSF15, ZNF581, PDP1, LYRM1, ZNF492, EAF2, DMTN, LY86, SHROOM3, PTTG1, SIRT4, C6orf120, RFK, NDRG3, COL24A1, ANPEP, DNAJC25-GNG10, KPTN, AKTIP, ATF7IP2, TMEM71, SLC1A3, ZNF260, TM4SF19, DVL2, ASAP2, CSF1, IFITM3, MTFP1, PARS2, PPP1R17, TLR1, PSAT1, CRISPLD2, RAD50, STK39, IFT172, AASDHPPT, SNX33, AKAP10, KCNA3, KIF19, ZNF620, OXR1, PDCD1LG2, PROCR, CIITA, ZNF10, ARHGAP18, POLN, AKAP11, BAIAP2, KIAA0040, LAMP3, RHCG, ABCD3, CCPG1, NINJ2, PLAAT4, CHI3L2, ITGA2B, H4C1, DSTN, FFAR2, SLC25A28, BLZF1, TTC38, DYNLT1, HDAC7, L2HGDH, RBM41, CDK1, RRM2B, ABCG2, CEACAM19, LRR1, LIAS, TRAPPC4, HROB, TERF1, CDK5R1, DCANP1, CAMP, CLIC2, C5orf15, MINDY3, TUBB1, GPR55, MOSPD2, SNX24, SAMD4A, RFX3, H2BC12, TMA16, STIMATE-MUSTN1, G6PD, MSRB2, ILK, PLEKHG4, FBP1, PROSER2, CAMSAP2, ATP6V1D, SCRN3, RBMX2, CD274, MRE11, SLC18A2, CHRNE, CADM1, ZFP3, ZNG1A, LENG9, TRERF1, TGFA, AK3, CENPK, NOPCHAP1, NRROS, ITFG2, ZNF524, CEACAM8, TSLP, PEX2, FITM2, UBALD2, ETAA1, F2RL2, ZNF763, TMEM126B, CFH, IFT80, ZNF790, DTHD1, NAPA, AKT1S1, SNRPA1, MSRB1, ATP6AP2, MRPL27, LPIN2, YPEL4, ADGRG5, AMOTL1, HRH1, PRR11, POLR2J, SPP1, MRPL4, TIMM10, KLHL29, KLHDC7B, RGS9, LARGE1, MAK, STARD8, ANKRD23, TNFRSF18, PCK2, PLAU, WEE1, MAP1LC3A, GCNT1, CNDP2, ERF, TBC1D16, PPP1R14B, CEP78, RAP1GAP2, OSTF1, KLF16, EBPL, KRT1, DDHD2, FHIP1B, IL24, STAT1, RSRC1, SFR1, ACAP3, EIF3A, NEU3, EMP1, KLHL24, IRF4, SEC61A2, YDJC, RAB37, NR4A1, ZNF235, P2RX7, ZNF552, GNGT2, ISG15, EXOSC1, A4GALT, PTX3, DDX19B, ATP5MJ, TBCB, ADARB2, LRFN2, RAB33A, SEPTIN5, FAM78A, KLRC4, PIR, OAS2, IGFBP4, TTC19, TAS2R4, CX3CR1, PCDHGA1, CEP63, STARD9, UGDH, AASDH, ADARB1, PKHD1L1, CCR3, ZNF333, EVA1C, RGS1, SMPD3, PDCD2L, TRMT10C, NAP1L3, ZNF92, MX1, LIMS2, MTRES1, CDIN1, KIF9, GLT8D1, ANKRD27, FH, DHX58, BCL7A, CCAR2, ADPRH, PXMP4, IDO2, PDE4A, ZNF296, GNG10, ATP10A, KIR3DL1, DSEL, BBS12, LHFPL2, HIBADH, NLRP6, KLRG1, OPTN, SPATS2L, RFX2, CEP76, ANXA2, SPAG16, GABARAPL2, ANKRD22, CDKL5, SLC34A2, AHI1, ZMYND15, PCYOX1, CEP170, TCEA1, KCNJ15, MMP28, PDCD1, CD207, ZNF527, CCNE2, THEMIS2, MLLT11, SPIN4, NLGN2, RELA, WDR35, ZNF75A, NLRC3, RAI14, LYPD3, PARP12, RGL1, ITGAM, H2AJ, H1-3, FMO5, COA5, DLEC1, C1orf50, PRR5L, SGMS2, ECHDC3, REPS2, F2R, SPINK1, GIMAP4, CD80, BCL9, TAF11, TMEM51, C14orf132, PWWP2B, APBA2, EXO1, MTUS1, RAB32, VASH1, ZZZ3, SMDT1, TCN1, CHIT1, PF4, GP5, ABCD1, CLC, VNN2, MACIR, IL19, GMPPB, SOCS1, PRR5, AKT2, GLA, SERPINB2, MSTO1, KDM1A, SPINT1, AKAP6, KCNK5, SAMD9L, TM7SF3, SLC35C1, C15orf61, VNN1, MRPL57, RRP15, ECHDC2, STARD5, FOXP3, FECH, PLEKHA4, ORC3, DNAAF1, ALS2, KLF5, ARRDC1, SNTA1, AFF2, RHBDD3, AAAS, HEMGN, GLCCI1, SNX25, SLC25A27, SORT1, ACE, FRY, EDN1, ZNF853, TMEM217, WNT5A, SLC16A4, CAMK1D, TES, LTV1, TBKBP1, TENM1, IQCE, GDAP1, ZNF532, RFNG, EPSTI1, CIC, GPR153, HMGN3, CD244, FEN1, CEP250, DMD, IFNG, PLEKHG3, AMACR, CD276, LPCAT2, FGFBP2, PEX14, HLTF, DPY19L4, YBEY, SAMD3, MYL6, TFCP2L1, PMM1, JUP, RTL5, ATP13A4, PBLD, USP46, DERA, RABGGTA, KIAA0825, FAM241A, PLD1, AGRN, NCAM1, ETV7, CLEC17A, APOBEC3B, SCAI, HRH2, SNRPE, KIF14, RBMS2, FMN1, BPI, RNF175, JCHAIN, ST6GALNAC6, BCL11A, LMNB1, HIC1, MGMT, KCNQ1, PHOSPHO2, SEPTIN7, SMARCAD1, ARHGAP11A, GTSF1, SLC10A7, H2AC4, PADI4, MBLAC2, MX2, CCNG2, TSNARE1, CD300A, ORC1, SLC6A9, ACVR2A, TAGLN2, USP48, EVI2B, CDC7, PUS10, SPTBN1, SYNM, ZNF567, PLIN4, GTF3A, CBX3, KCTD15, NKIRAS2, OR5B21, CPA3, CRK, WDR41, RNF168, STAT2, SUCNR1, RIGI, ZC3H12A, STMN1, SMARCD3, DMWD, SULF2, TCHP, GPR34, STK36, RHBDF2, CAMK1G, PSD4, STAB1, ENPP3, ZNF600, SLC7A8, ALPK1, GMCL1, UBE2L6, MYOM1, LRRC27, ARL5B, ZNF283, FAM89A, LAT, ZSCAN21, NAA38, DNAAF2, WDR83, SOCS2, CUL1, PEG10, GIPR, SLC45A3, ANKRD26, CEP43, OCEL1, ACP3, RAB19, ZNF701, LDLRAD4, TIAM2, LIMS1, TMSB4X, RCAN2, ZNF280B, ASB3, RTCB, NFIX, MFSD6, SLC38A5, CLOCK, OCM, CERK, TOR1B, TATDN2, RBAK, PNMA3, CNIH4, ELF4, NKX3-1, IFT54, TNFSF4, SCAF1, SPATA33, ZNF483, CCDC136, THNSL1, PTMS, TPM4, CD226, PIK3R1, SHMT1, DNER, PIN4, SIRPB2, TLR10, SYNGR3, NACC1, ZNF738, PLD4, ABCC12, PTEN, PON2, APOL2, OMA1, SPICE1, PPP1R9A, C1orf21, CDS1, PAFAH2, LTBR, SLC15A4, ANKRD28, LCK, NEMP1, ASPHD2, WDR89, TTC21A, ZNF197, PHGDH, BCL2L14, BCAP29, LY6E, ZNF471, JAK2, MMP25, RNPS1, IFI30, ZNF124, ZNF571, STOM, STING1, ANKRD34A, TRIM6, CALHM6, ABCB1, IRF7, ACOT13, DDT, SEPTIN11, RNH1, PFDN4, BACE1, SMAD5, GSDMD, MRC2, FBXW2, LY9, TMEM45B, RFC5, METTL2B, ELOVL4, ZNF19, PARD6A, CLMB, BCAS4, P2RY1, IGSF10, GGA2, INKA1, LTF, POLI, POLR1F, SS18L1, PDSS2, ZNF141, PCDHGA7, TRAF5, TFR2, GRM2, EXT1, UST, ZNF680, PPBP, NAE1, CCDC138, ELP4, TNS1, PRLR, ENPP2, CD27, TNFRSF4, RBM44, AKAP9, SPSB2, ZNF768, MYBL2, PGLYRP1, TCEAL3, RAB27B, RPL22L1, ARHGAP32, ZCCHC18, GGCT, JRKL, AMIGO1, NDUFB11, TRMT5, LLPH, ATF3, TYW3, FBLN5, ANO8, IL12RB2, TMT1A, POTEE, RIC8B, ROBO1, ERMP1, PRKAR2B, MTX1, SOX13, PCGF3, ABCA13, C3orf18, MMAA, MDP1, PEAK3, APOBEC3A, IL10, MME, SETDB2, WDR25, AIDA, GBP5, TEC, GRAMD1B, ATP10D, HBD, ATXN7L2, PICK1, OSCAR, RELL1, SERPINE1, EFHC2, SLC4A5, EEA1, MINPP1, NCF4, TRDMT1, FAS, MRPL39, RNF213, HM13, IL27, CBLN3, CALM3, SIK1, PECAM1, SORL1, RGS18, CRISP3, HCST, CD2, OPN3, ATP6V1E2, ZWILCH, SLC44A2, RASSF2, TMEM229B, H1-4, GLB1L2, CCL2, ADPRS, CDC42EP4, FLVCR2, MUSTN1, APBB1IP, HSDL2, SPATA20, MKRN2, PTGS1, ARG2, RPRD1A, SNRPC, EBF1, FES, ZNF83, TSHZ1, TMSB10, PLCXD2, MT1X, CCSER1, COL12A1, ZNF605, PPP1R26, CD72, H2AC20, ITGA11, OAS1, CD4, P2RX5, MANBA, REX1BD, CACFD1, LRG1, LGMN, FMNL2, CAT, MATCAP1, DCLRE1A, HSD17B12, S100A8, PECR, BST1, MSH3, ZNF627, PCSK5, CEP97, GPR180, CLHC1, MAMDC4, CA6, PSIP1, LILRA3, PGBD1, ZNF32, CEP19, EFCAB5, LPL, EMC10, CXCL5, CUZD1, SAT1, IL16, FCHO2, PRSS53, MGST1, DUSP19, XRN1, SREK1IP1, SLA2, TCL1A, HAVCR1, LRRC3, RAB3D, FBXL17, PTGDR, ARID4A, HCAR3, NPDC1, H2BC5, ZNF23, ZC3H15, SLC35B3, TC2N, POMZP3, DSPP, FGD2, PASK, MYLK4, TRAPPC2, CD3D, CDKN2D, SARDH, ZNF256, TAMALIN, TMOD1, GPR68, DBF4B, CES1, ENPP5, ZNF628, CST3, MAP1LC3B2, RMDN1, ACTN4, PTPRJ, EPHX2, WDR81, BATF, VSIG1, NT5E, CCDC81, UGT8, PDLIM1, TUBD1, EHD3, MAP3K20, CEP41, SEPTIN10, TESK2, LILRB2, AKAP7, EXOC1, LRRC20, SIAH3, IER2, PHF20L1, IL18, BMP1, NXT1, TAMM41, RCL1, DUSP2, ATP6V1C2, CEP126, GNB4, CATSPERB, AUTS2, COLGALT2, IDO1, SLC25A34, SUV39H2, VCAN, HDHD2, CSKMT, MEST, CPAMD8, TRABD2A, ADISSP, LIN52, CENPU, POMT2, ANP32A, TTC32, ZNF208, MPHOSPH9, P4HA1, FAM124A, TMEM255A, H1-10, ZNF75D, CHI3L1, GBP7, LRRC28, DUSP18, UCHL5, EPHA1, BAG3, MBNL2, SRGAP3, TAF8, TSPAN15, DPEP2, EMC9, C1orf174, PNPLA2, G6PC3, XKR8, IFI44, PTPN6, IFI35, TMEM176A, THBS1, ADAMTS10, JAG1, DEAF1, POC5, PTGER3, ACTN1, ARID5A, FGB, LAIR2, RAD51, TNFRSF13C, CSF2, FAAH, POLD1, ACSS2, SH3BGRL2, NAT1, KIAA1586, SNRNP25, GNAZ, PNPO, NABP2, HEXD, GNG11, USP6NL, KTN1, TAF4B, SLC24A3, FAM20A, HMBS, MRPS17, CRTAM, LILRA5, SMIM29, HDAC6, C1QTNF1, CEP20, KALRN, ABHD15, GRN, PALS1, ECI1, NRSN2, VPS13A, THEM4, DNAH17, TREM2, CASP10, CDCA7, PTGS2, DEFA1, ZNF577, LYPLAL1, MICU2, CLCN3, KHK, KCTD12, IFIT1, ZNF70, HDIP1, RCN3, PRKCI, MIS18BP1, MRPL19, APOL1, GAPT, EPB41, STRIP2, VAMP5, FAM151B, MYO6, MRPL51, TJP2, AMZ1, SLAMF7, RMI2, TOR2A, NMI, ZNF561, SAT2, IL12B, SOX8, ZNF675, LIN9, ARL15, GPSM1, UNC93B1, ZFP1, NT5C3A, HK1, CD70, CD248, ZNF626, SLC12A8, EBI3, PRH1, TNFSF13B, POU6F1, TTLL1, MRAS, UBE2E3, HGD, ALG3, MTHFD2L, ZNF420, MTIF2, MVK, NOG, THOC6, ZNF596, ISG20, QTGAL, HLF, BANK1, CDH1, MACF1, PML, MPP7, RBFOX2, PARP14, IFI6, TTC39A, TMCC3, EEF1B2, CADPS2, HLA-DRA, PCDHGB5, SS18L2, GTPBP10, GLMN, CEP57L1, CCDC7, SH2D3C, GMPPA, RPS6KA2, MCF2L2, SSTR3, ZNF704, TRIM58, PMP22, ARMC9, ADGRE3, NUCB2, SCCPDH, NEURL3, CFDP1, TCP11L2, BCL2, PCCA, PTPRM, MLC1, ZNF879, SACK1H, ASIC3, TRIT1, CA1, DSCAML1, CNP, GAB3, FURIN, MT2A, HEATR9, OLFM4, DPM3, AFF1, SLC37A1, MDGA1, RPS16, HBA2, CHN2, FCER1A, ZSCAN2, CEBPD, ITGB3, NAB2, DNAJC25, HOOK3, IFITM2, GRPEL2, BST2, CCR9, ZNF418, HSBP1L1, GNAO1, FERMT3, LITAF, MMRN1, HENMT1, NELL2, SIRAL2, GBP4, H2AC21, ZNFX1, PSME2, WDSUB1, HBA1, TBXAS1, SRR, GDAP2, RTCA, COPE, CLIC5, NECTIN2, RASSF6, GCKR, SMC5, PGRMC1, ITGA6, ERMARD, ZNF175, CAMK4, PAQR8, KCNMB1, MPO, UNK, WASHC1, FN1, ANKRD36, MPLKIP, NECTIN3, SERTAD3, LZTS1, APOOL, PYCR1, PUS7L, LILRA6, GAMT, MARCHF1, SFXN2, OGFR, SCN1B, TNFRSF11A, ORM1, CEBPA, NETO2, TSEN54, TRO, STAU2, YIF1B, OGFOD3, TESK1, APPL2, TSC22D1, BCO2, OTOF, MRS2, SCN9A, DTWD1, ZNF326, PRR4, RERE, ABCB4, MYOF, ZNF33A, REXO1, FAM185A, AFAP1, FBXO22, RPP40, FAM120C, UBASH3A, IMP4, CYP27A1, CEACAM1, KCNH4, MSH2, WARS1, RDH5, PMF1, CKB, ZNF43, CLK4, GTPBP1, TLR7, NMRK1, ARHGEF11, PROC, KLRC3, TGFBI, HPN, LOXHD1, ZMYM3, HFE, JOSD2, HACL1, EOMES, ATRN, MPZL3, RANBP6, RTN1, KRT10, CD22, GSTCD, ALDH5A1, CCR1, H2AZ1, CASP7, IRF8, OSBPL8, P3H2, OXLD1, CCDC9, SLC9A7, IFIT3, CCNB1, APOL3, HR, F8, RPL37, MIX23, PLEK, HELZ2, LZTS2, IRGQ, PLA2G4C, MFGE8, NAIF1, IL6, XCL1, POLB, PTGFRN, RAB40B, MAF, MPZL1, ZMYM1, LMO7, ERCC3, ZNF563, ZNF711, HECW2, RPA1, CCL7, RHEBL1, NEDD4, LRTOMT, MYDGF, ANAPC10, CMSS1, OSGIN1, PRR19, CXCL11, CYFIP2, RNF157, SACS, ODAD4, TFAM, SMOX, HHLA2, PSMB10, SEC31B, CFAP68, TXN2, SIRT5, LOXL2, TBX4, TSHZ3, ZBTB2, CD36, CDC34, TGM2, CHN1, FCRL5, TMEM140, SLC39A3, PTDSS2, ERCC6L2, MBOAT7, ITGAV, CTAGE1, C12orf75, COPS9, KLHL2, TAS2R20, SRF, LGALS12, CCR7, ZNF525, OSBPL10, PALLD, TGFBR1, MYO1F, CD3G, PHF14, FUZ, MAP4K5, TTLL12, INSL3, VIM, ALDH3A2, GADD45B, ZNF528, FBXO25, EDA, PTPRS, COMMD8, ENOSF1, SLC1A4, NKG7, CRYZ, SLPI, MAP3K12, PLLP, PHLDB2, MSR1, MCEE, TOR4A, TRIM21, MR1, RPS6KA6, LTK, SERPING1, TXNDC5, NCAPG2, PGPEP1, IKZF2, SPIRE1, DOHH, PIGC, DIS3, CYP2S1, PGD, ROM1, SFXN3, SASH1, CEP57, MYO7A, SOCS3, CLU, OTUD7B, EPHB2, ADAMTS6, HMGN5, JAKMIP1, TSPAN2, SPSB1, PAQR4, CDCA5, FCGR2C, SNN, PLEKHG7, RETREG1, PRPF38B, GP1BA, EXOSC9, POMK, MXRA7, ENC1, FOXM1, RGS13, CAB39L, ARL2, ZNF827, U2AF1L4, B4GALT6, F13A1, LRRC2, MYO15A, PTGDS, CBFA2T3, MAPK13, MTFR1, WDR45, CPPED1, PDZD8, TRIM28, EVA1B, PIK3CG, CD1C, CD74, TRAFD1, AKAP5, ZBTB41, SH3RF1, ZNF700, CLEC2B, ASCL2, ALAS2, ARRDC3, EPPK1, ATP8B3, MTIF3, SPTA1, TWSG1, PAX5, GATA2, HLCS, CABLES2, NEURL1, MMP8, NUFIP1, OASL, CCDC69, APOLD1, TLCD2, RGS16, BCL2L1, SERPINF1, SPARC, ADM2, HK2, RSAD2, TSPAN5, C5AR1, YES1, ABCG1, TICAM2, LMO2, BAK1, CABLES1, RIOK2, SUSD1, GNA11, BSN, MYO1B, TIFA, PLSCR1, DBN1, HEY1, TFPI2, BANF1, NEK6, RAB15, CPLANE2, IRF2, ZNF708, SEMA3C, FLYWCH1, STAT3, RPS26, DIP2C, LRRC8D, MOB3C, STXBP4, EDAR, PGBD4, KCNE1, C15orf62, HNMT, TSPAN9, DDIT4L, TNFAIP2, BRICD5, ZNF81, RAB34, GABPB2, KCTD17, ARHGAP10, LRFN4, MIA2, KIF3A, SIRPB1, MYOM2, RBM43, BMP6, MTERF4, ZBED8L, OLFM2, ZNF493, ROBO3, TUBA1C, SRD5A1, IRAG1, CD38, PRKG2, SEMA4C, SIGLEC1, SLC35A1, DIP2A, ZNF436, TOX2, KIT, MYO5B, IFI27, GM2A, HAS1, NCAPH, MRGBP, GAL3ST4, JMY, NT5DC2, UBQLN2, VPS9D1, NOD1, HAPLN3, TMEM150B, PPP1R3D, ITGA3, MOXD1, PNPLA7, SAMHD1, CDK7, CCZ1B, LRP11, TMEM156, KRABD2, SLC18B1, CMPK2, MORN3, SYT11, PAK1, SPATA6L, NCOA7, REEP4, FAM13A, TGFBR3, MNDA, C1QB, AFG1L, EHF, SAFB, NUDCD1, PRX, ARID3A, CAPN7, TGM1, CTSO, ZBTB26, SFXN4, SYNPO, IL12A, CHST12, ZBTB32, GTPBP8, ZNF506, PHF23, B3GLCT, DSC2, FNBP1L, BTRC, PDGFRB, STMN3, PROK2, ZNF239, LMBRD1, ZNF792, CPNE5, CEP68, NMT2, KLF4, FUCA1, ATOSA, ARV1, IL15, FRMD6, TIMM29, NUDT2, APLF, STARD10, APP, MAOA, OSBPL5, GREM2, RGCC, IL4I1, CDC42BPG, EHD4, SAMD14, FCER2, CISH, PPP1R7, C19orf38, TMEM242, CMTM4, EXOSC3, SPMIP4, CNOT12, NLRP2, UBQLNL, ALOX12, ZNF611, HILPDA, RAB20, ANO9, CPT1B, SUMO2, PIM2, VSIG10, PCCB, BLNK, HBEGF, CLSTN3, CYP27B1, MITF, NCF2, SLC6A12, IL18R1, LRRC58, CAPN3, ARNT2, ALOX5AP, HIC2, ARHGEF18, CXCR3, RPA4, IRF5, ZNF486, AOC2, SMURF2, FZD6, VANGL1, HDC, NCKAP1, LCN10, ACOX1, CATSPERG, PTCH1, SLC35F3, GPR75, NEXN, CASP6, ABHD11, ZNF428, SLAMF6, BICRAL, HOOK2, ZNF615, MMP1, KCTD20, GATB, PTPN22, DHX40, PDE7B, RRAGB, FAIM, PDIK1L, A2M, TMEM204, IFIH1, PUS3, LILRB3, GCNA, SBNO2, HADH, TMPO, CD58, FIGNL2, FASN, HEBP2, SLC26A5, DIXDC1, DCSTAMP, ZNF365, ZC3HAV1, COL1A1, MTERF2, FRMD4B, GOPC, SIGLEC5, TMEM160, MEFV, HAT1, COX17, ZNF229, CKAP2, GKAP1, ARHGAP19, CSRNP1, TRIM2, MZT2A, MYC, DHRS7, CFAP70, PLSCR3, ZNF514, PLA2G7, EDEM2, DHRS9, CD14, CXCL10, SYNGR1, MBOAT1, ARHGAP23, ZNF354B, CCL8, CEP152, LGALS3BP, TLE1, MBOAT2, NUDT14, KREMEN1, TIGD7, H2BC11, CPLANE1, MRPL48, PLEKHA5, GPRASP3, SLC4A4, DGAT2, NUAK1, POLR3B, FGA, ATG14, CDC6, B3GALT6, CD19, NFIA, SLC4A7, LAMC1, POLM, GRSF1, TOGARAM1, ABCA5, INHBA, TYMP, ENTPD1, ATAD3B, PELI3, FERRY3, C5orf34, RAB28, FPR1, BTBD6, ALDH1A1, MGAT4A, PPP4R4, LGALS9, CSF1R, FBN2, CD40, RPGR, OLR1, SLC17A9, IL33R, RAB23, TDRD7, SLC25A53, FAR1, RANGAP1, TXNRD2, FHOD1, UFL1, LOXL3, MTHFD2, RDH16, NSMCE1, ZNF780B, PLPP3, SORBS1, TRIM59, FICD, APOL4, NR1D1, PFN1, ZBTB1, CMPK1, FBXO4, EFCAB13, GPR15, ZFP36L2, SYNPO2, ATXN2L, TAS2R19, SLC25A36, GPATCH11, PITPNA, CNN3, MIDN, FGG, GRAMD1A, GPSM2, IFIT2, TSLIG3C, FLAD1, TNFSF11, RNF141, CARMIL1, POLR3F, SYDE2, RHOF, C2orf76, MMS19, NARF, NIT2, CD180, F2RL1, HPSE, CENPQ, TTC3, PPFIA4, GTF2B, KANK1, LAP3, AGBL2, ZSCAN26, CD93, FAM171A1, ZNF432, DNAAF10, PIM1, LZTFL1, THRA, METTL14, IL1R1, BTBD8, FBXL4, APOL6, SOX4, GINS3, MS4A2, CALR, IDUA, LILRA1, MNMIP1, ZNF649, CSF2RB, DYSF, IL23A, HHAT, CD200, CDKN1A, TUBA4A, PPP1R2, LMF1, SMIM14, SFT2D3, MRPS28, AFAP1L2, BATF2, SLF2, ANK1, RNF19B, DNASE1L3, ZNF703, MLKL, FCGBP, KLHL28, HERC5, NUCB1, PPIP5K2, SACK1D, PACSIN1, ZNF670, AP1M1, GZMH, CD69, TELO2, RAD54B, SUN2, COTL1, FRMD3, SH3KBP1, IFFO2, GPC2, FCRL6, PARP10, PDGFD, RNF125, ARHGEF5, ARHGEF6, TMEM168, LSP1, ZFAND6, CAPG, APOBEC3H, ZNF429, ZNF182, FAM217B, ZFP37, ANXA1, STXBP5, ITM2C, TENT5A, ESCO1, RCAN1, ZNF138, LILRB4, NADK2, GBP2, IFITM1, EOGT, MRPS18A, TRADD, TPD52, TMEM147, CXCR5, NDUFAF7, GALNT6, SMCO4, FLT1, ITPRIPL1, GCSAM, SNX18, TUBGCP4, IGF2BP3, ADA2, RFXAP, ARHGAP26, ARHGEF3, RAD18, SLC25A20, ZNF490, CATSPER2, SRGAP1, PYROXD1, CORO1C, USP18, NHSL2, SHC1, CKS2, EPHA4, UBASH3B, YBX1, ZNF582, SLAMF8, STAP1, WNT10A, TUBG2, KLRC2, ZNF573, STEAP3, ARHGEF12, TSPAN13, PUS1, PDGFC, PNOC, SVIP, NRCAM, ASGR2, B3GAT3, TMTC1, DNAJC21, TSPAN33, ANKRD44, ETNK2, TJP3, H1-2, RRAS2, ABHD10, SNUPN, MBP, SLC5A3, PLEKHH2, FGFBP3, RITA1, FZD1, CCDC126, ZNF713, PRIMPOL, IQSEC3, GSTK1, ADRB2, NBL1, CDC14B, SERINC5, CALHM2, FRG1, VLDLR, USP35, PLAC8, MTBP, ZNF17, ANXA4, FBXL20, SLC4A1, ID3, FBXO44, LRP3, TIGD2, TRMT10A, OAS3, ITGB7, F5, SLC1A2, PHOSPHO1, ELK1, STK3, ESAM, SPRYD7, CD151, AGPAT4, FCGR1A, P2RY14, SLC8A1, ATP1B2, SGPP2, CLIC3, MCRIP2, DNASE1L1, CHEK2, GLI4, LAG3, SNX14, LCN2, KIF27, SLFN11, ZEB1, ORC5, MAP1A, HOMER2, CD86, ATP23, RTP4, CTSA, JAML, FZD3, GGT7, LIMK2, GBP3, IRAG2, CMTR1, RB1CC1, SEPTIN4, CEP72, KARS1, ZNF829, IL18BP, VPS37B
Column: annrheumdis-2018-213524supp003.xlsx-Activated-state-LPS-Gene_Symbol

Genes (859): IRS1, SLC25A53, SERTAD4, SNX19, GIMAP7, MR1, UBE3D, DDX60L, TP53BP1, GPR78, CYP2A7, PSD3, EVC, GIP, REV3L, PDGFRA, FAT4, CAPN3, STARD9, HSD17B12, KCTD18, PIWIL1, XRCC1, GATB, TOR2A, GARIN1B, DCLRE1C, POU5F1B, ABHD15, COBL, PCDHB15, MYO5B, C6orf118, FCER2, SLC5A1, ZFPM2, ZNF521, IBSP, GABRD, ATF4, SPAG16, PCDHB5, GRIN3A, TMEM140, THADA, CCDC150, KRT74, RRP7A, GBGT1, PLXNA2, ALMS1, ZNF100, DCAF13, OR6C76, PSPH, OR6C68, NUP62CL, NCAM2, TLR6, KCNH6, OR52B6, PML, FAHD2B, KRTAP13-1, KRI1, PCDHA3, ZNF592, UNC13A, JPH1, BTNL2, PZP, TCN2, HLA-DPB1, ZNF718, SETX, UGT2B10, NTAQ1, RNF212, AAMDC, CGB1, FSIP2, RTP4, MTAP, RPH3AL, KRT71, AFAP1, DBH, CUL3, NUP210, ARHGEF37, DOCK1, COP1, TOGARAM2, RSPH9, PRSS12, SLC38A4, TSACC, ABCC10, AKR1B10, MERTK, EPPK1, ZNF302, NMB, KRT73, SETBP1, GPR158, BPIFB4, C9orf43, METTL24, WDFY4, DEFB126, WDR91, SLC28A2, ADAMTS13, APOBEC3H, DNAAF9, BPI, APOH, DPAGT1, SACK1C, NRIP1, ITSN2, MRGPRX1, SIPA1L2, NAALADL2, ARFGEF3, SPMAP1, ITGB4, TUBGCP6, TMEM266, PRRC2B, TNS1, ZSWIM2, CCDC91, ANKRD36B, CPNE1, GRK4, DDIAS, ZDHHC17, PRMT2IP, COMT, IL16, SPON2, ASB18, EFCAB6, MAP3K4, AGT, HASPIN, IFT88, CDAN1, RP1, SLC28A1, SARDH, ASAP1, TMEM18, N4BP2, TSPAN6, DYNC2LI1, MCPH1, CCDC73, MEP1A, SLC7A2, TAS2R20, TTBK2, IFNGR2, GATA2, KLK3, SLC16A7, RBFA, WNT10A, KCNG4, TAS2R43, TMEM131, HRC, SFTPB, ACTRT2, PRDM1, ZNF77, HLA-DRB1, E2F1, TIMM23, SECISBP2L, KRT1, SYNM, CD300C, ECH1, SPINT4, ZSCAN29, APOL4, EHD4, ALK, C10orf62, EIF2AK4, IRAK2, NACA2, KPNB1, ZNF235, TNFRSF10D, EVC2, HSF5, PDPR, ZMYM5, DYRK4, OR7E24, HIVEP1, SNAI1, MINK1, NDUFA6, ITGA11, DOP1B, DDIT4L, CUBN, SLC25A41, KCNMB3, CMTR2, CD300LG, PNLIPRP2, CD33, PCDHA4, PRR14L, ANKRD33, ZNF518B, KIAA1614, SEMA4D, UBOX5, TBC1D31, PCDHA5, PCDH15, HTT, GNRH2, RYR1, KASH5, MYZAP, CALU, IFNL2, UNC45B, HSPA4L, C16orf89, CYB5R2, ZC3HC1, A2ML1, LTN1, SLFN13, DISC1, MAN2B2, SAMM50, SYTL5, CLDN8, SFR1, TBXAS1, RGSL1, CFAP44, PIWIL2, WWC1, ATF6, GSTZ1, TAS2R19, GRID2, GPR179, SLC9C2, AGAP6, C4orf33, TAS2R7, PXDNL, HLA-DPA1, BST1, PAK5, SLC16A3, ACTL9, DNAJC10, ADAMTS8, B4GALNT2, KPRP, SAG, SLF2, IL15RA, TRPV1, PCDH11X, SPATA20, ACLY, MIA3, WDR73, CDC42BPA, FBXW10B, ADAMTS17, DNHD1, OGFOD3, UBQLNL, HLA-DQB1, ARMH3, ZBED4, OR14J1, TTC3, ESCO1, SPAG11A, CSN3, DCSTAMP, LRIG3, TNFSF14, DENND5B, ZNF57, KRTAP9-3, KRT33A, HLA-DRB5, CEP57L1, ICAM5, TIMM17A, MINDY1, TRPA1, KNL1, NPAP1, SCRN2, FGL1, METTL13, CST1, IDO2, LTBP1, NID1, FASTKD5, NEK2, PNLIPRP1, SACS, RGS3, UACA, PHETA2, NUDT17, CPT1B, LAMA1, DLX4, OR51B6, ZNF182, ITGA7, NUFIP1, TOR1AIP1, USP17L7, PDE4DIP, CHIA, INSYN2B, FCRL5, TMEM132D, TPR, MYCBPAP, POM121, CARS1, FAAP100, SP110, AXDND1, MKI67, DACT1, CPAMD8, S100A3, RDH12, REXO4, PSKH2, MYBPC3, ELMOD3, EYS, ATP10A, CALCOCO1, RNF112, SKAP1, MBD3L3, MTUS1, ATP8B4, CAV2, KIAA1671, BARD1, DST, TBC1D32, TMPRSS12, DCAF12L2, LACTB, SLC39A7, TCOF1, IQCN, COPZ1, PLEK, ZNF716, DUOX2, OR1D5, RNF32, TAS2R42, ANKEF1, CST2, LRIT3, ECHDC3, TTC7A, POPDC2, PRSS38, FMO2, USP17L2, TMEM156, SPOCK3, OR51I1, DOP1A, TXNDC2, DENND2C, PHLDB1, OR52E2, FCGR2A, USP45, WDR81, SMTN, THUMPD3, ATP2B4, PER1, PRKCQ, EMCN, SIRPB1, CD24, MTA1, CLEC4M, AQP11, ICAM1, NCEH1, ROS1, PGAP3, ABCA7, SYNE1, NINL, IFT54, CEP350, BMS1, OR10H3, TG, ZFR2, UPF2, PIK3C2G, LMO7, EP300, CFAP210, CCT6B, KRT77, SCAPER, CRACD, OLFML2B, SYT6, COL4A3, TNS4, ODAD2, OR51B5, GOLGA3, ADAMTSL3, KMT2C, C16orf46, NCF2, PARVB, CIMAP1C, PARD3B, CATSPER4, MUC4, CIMIP2C, TMEM132C, C1S, SLCO1C1, CHRND, EXPH5, DENND2B, MAP1A, CENPM, OR12D2, CENPF, AVEN, ZNF92, MUC2, PLA2R1, FRG2B, MGME1, GTF3C3, KRT14, SDHD, LRP11, PDLIM1, NAPSA, HRG, PRODH, MYO3A, GATM, KRTAP29-1, PEAK1, SIRPD, VWA3B, PGLYRP3, KRT28, TNS3, PKD1L2, ENPP5, FRAS1, BPIFB3, STPG2, ZNF568, MASP1, OTOP2, ZNF286A, PCDHGC4, ABO, SLC26A8, PNPLA3, LOXL2, POLD1, PDE4C, PLB1, OR10H1, GZF1, MYH4, SEC14L4, CCDC70, MYOM2, NFASC, AS3MT, CYP2D6, P3H4, SMC6, WDR62, CYP1B1, USH2A, SPAG9, C1QTNF6, SECTM1, TUBE1, TP53, LAMC1, CHD6, FANCI, PRR5-ARHGAP8, TEKTL1, SLC44A2, SELE, GRK5, KANSL1, DRC1, COBLL1, PIH1D1, ZNF626, UBE3C, ITGA10, GLI3, PLA2G4D, HYAL4, RGL3, FKTN, HS1BP3, RB1CC1, UBE2O, PPP1R15A, VSIG10L, TMEM63B, FAM20A, TNN, CTTNBP2NL, STK16, NRAP, RAD51D, MCM8, SIRAL2, JAKMIP3, MUC5B, EGF, GPATCH1, ABCA9, OR52L1, CCN6, ADGRE3, NPHS1, USP36, ESYT2, STKLD1, PLEKHO2, SPEG, ACSS1, AHSG, LYZL1, MYO7A, CRISPLD2, INTS10, LDHAL6B, PIH1D2, ANKS3, TYW2, CA6, RBP5, DLAT, CDC6, NSFL1C, OR7A17, BIN2, PPP1R36, KNDC1, CLEC12A, SPPL2C, URB1, QRICH2, PKD1L3, FKBP15, CEP128, SORBS3, HSD17B4, ERICH5, RNF43, RYR3, WFS1, ACOX1, DNAAF4, OR10AD1, DNPEP, CDCA2, PCDHB16, OTOP1, PLBD1, OR6C70, OR5P3, ICAM3, FHIP1B, DHX38, SURF6, MTMR7, SLCO1B1, FAM162B, LYRM2, CADM1, COL10A1, TMEM176B, IKZF4, FRMPD2, AOC2, PCDHB9, ADRB2, TTC16, SCN7A, PRDM7, DFFB, EEF2KMT, ALPG, TEKT1, ANK2, NTNG2, BMP4, TGIF1, ARFGAP3, KRT37, EXD3, KIFC1, SLC4A3, ETV3L, HELZ, SLC52A1, TOP2A, PTPRN2, PPARGC1B, CCDC33, OR1A2, ANXA13, ADAMTSL1, PJVK, ZNF732, BEST3, KRT35, STAT1, VPREB1, ALPP, FBN3, GFRAL, PCDHGB1, FRZB, CD300LD, DNAH14, OR10A2, PLEKHA4, FAM187B, FOXN1, HR, TLE2, OSER1, HGS, NSRP1, OR52M1, TDRD10, ODAD1, GON4L, C15orf40, FXYD3, TYK2, KCNA7, SLC17A4, NGFR, SAMD15, SCN3A, CYP26B1, RIBC2, ZNF442, TULP2, MFSD6, DRC2, SPEM2, ZNF704, TBC1D3G, F5, HTR3D, PPP4R1, SEMG2, MMP17, HLA-DMA, HSPD1, KNG1, STX17, HEMK2, POLH, TBC1D26, MOGAT1, ZNF491, OTC, GUCY2F, ACSF3, BICC1, PCDHA1, PDGFRL, SNTG2, SLFN11, ASAH1, PARP4, SP140, LIPF, DCC, REM1, HLA-A, CSRP3, AKIP1, MUC16, SYNJ1, LMOD1, IL17RE, KRT15, EMG1, CFAP68, PPL, ANPEP, CELA1, MYH7B, DNAI7, IFT46, LRRK2, SMC1B, SVEP1, OR52N2, ITGAE, CWC22, SREBF2, ADA2, NBPF10, THSD1, ADGB, FAM228A, SACK1A, FLVCR1, ZNF804A, CYP4F12, BCO1, OBSCN, ZNF493, SAFB, OR7C1, VLDLR, GANC, DEPDC5, FAM178B, CR1, MYBL2, YARS2, MTCL2, CYP2F1, SCAF11, WDR87, CFAP47, C22orf39, ZNF585B, SLC6A12, TPO, CLIP4, MAMDC4, BRWD1, FUT3, DPPA4, ABHD10, CALML5, DNAH7, MRPL45, PLXNB3, CILP, REP15, NECAB2, RAB3GAP2, HHAT, FLG2, MTMR4, LRP2, DNAJC11, RIC8A, HEG1, TTN, VPS53, HAUS8, RHBG, FUT6, CENPO, SHOC1, LYLDT1, TMEM25, RGL4, BTN2A2, FCRL3, CNTNAP4, B4GALNT3, EPX, NLRX1, PDZRN4, FMN1, C2orf42, PLA2G4F, HLA-DQA1, RESF1, PABPC1L, KIAA0319, WFDC10B, ULK1, TTF1, CIMAP3, ZNF605, CFAP157, KIF21B, CALCOCO2, HELB, KRTAP16-1, LAMC2, SLC5A6, PITPNM3, ZNF80, MYO18B, KIF20B, SELENOV, MGAT1, HJURP, FAM13A, ERCC6, TRIM16, RPA1, ZNF571, SRGAP2, LRP4, VMO1, CD177, MUSK, ACTR1B, BPIFB1, STRA6, ECI2, HERC3, ABCA13, DMTN, PFKM
Column: annrheumdis-2018-213524supp002.xlsx-Feuil1-Gene

Paper: PMC6225799 (part 2 of 2)
